Paper: PMC7354493
Source: Rummagene, which extracts columns of genes from supplementary tables. Genes are given as human symbols even where the study used another organism, and not in the table's order.

Column: viruses-12-00651.nxml--Plaque_Variants_of_EV-A71
Caption: but had lower viral titres in Vero cells (1.32 × 104 ± 603.5 PFU/mL) (**Table 1**)  Plaque forming ability of EV-A71 big plaque variants and small plaque variants in RD and Vero cellsSP1SP2SP3SP4BP1BP2BP3BP4
Genes (6): BIK DLX4 SP1 SP2 SP3 SP4
